Paper: PMC5617480
Gene lists read by software from the paper's tables and supplementary files (Rummagene). Names were converted to human gene symbols, whatever the organism studied; row order is not kept.

Column: oncotarget-08-61982-s003.docx-0-Gene
Caption: We found that some genes related with telomerase activity were changed (Figure 6 and **Supplementary Table 17**)
Genes (57): SMAD3, XRCC6, XRCC5, SIRT2, SUN1, RAPGEF1, PRKDC, RB1, ACTB, NOP10, SP1, SIRT6, PLK1, RFC1, TEP1, PIF1, RTEL1, TGFB1, CHEK1, TP53BP1, POT1, PPP2R1A, GAR1, PARP1, TNKS, RASSF1, RAP1A, PTGES3, HPRT1, PURA, SMG6, WRAP53, PPP2R1B, TERF1, GAPDH, PINX1, SART1, RAD17, PPARG, STN1, TERT, PAX8, B2M, TERF2, RAD50, PRKCA, SSB, TINF2, PRKCB, TPP1, TNKS2, MEN1, RPLP0, TERF2IP, TP53, SLX4, RIF1
